Paper: PMC7796524
Gene lists read by software from the paper's tables and supplementary files (Rummagene). Names were converted to human gene symbols, whatever the organism studied; row order is not kept.

Column: 12887_2020_Article_2480.nxml--Symbol
Caption: After filtering, a total of three datasets (GSE10384**2**)  Top 20 up- and down-regulated DEGsIFI27IFI44IFITM3IFI44LH1F0SHISA5GPR84FCGR1AEPSTI1LY6EFCGR1BTLR5SERPINB1IFI6OTOFGYG1RETNARG1LMNB1STXBP2MEGF6MEF2DTCTN1FCRL3GLTSCR2LRCH4FCER1ARALGPS1LUC7LKLRB1FBLPPP1R13BCBX7EEF2GLSPAFAH2EIF3LRPL18RPS6KA5CRY2
Genes (39): ARG1 CBX7 CRY2 EEF2 EIF3L EPSTI1 FBL FCER1A FCGR1A FCRL3 GLS GPR84 GYG1 H1-0 IFI27 IFI44 IFI44L IFI6 IFITM3 KLRB1 LMNB1 LRCH4 LUC7L LY6E MEF2D MEGF6 NOP53 OTOF PAFAH2 PPP1R13B RALGPS1 RETN RPL18 RPS6KA5 SERPINB1 SHISA5 STXBP2 TCTN1 TLR5
